Paper: PMC11781001
Gene lists read by software from the paper's tables and supplementary files (Rummagene). Names were converted to human gene symbols, whatever the organism studied; row order is not kept.

Column: 10020_2025_Article_1096.nxml-Table_1-Gene
Genes (5): GAPDH, CD86, MRC1, IL10, ARG1
